Paper: PMC12217129
Gene lists read by software from the paper's tables and supplementary files (Rummagene). Names were converted to human gene symbols, whatever the organism studied; row order is not kept.

Column: 41467_2025_61419_MOESM4_ESM.xlsx-Fig_6f-Unnamed_0
Genes (5): BAG6, C6orf47, CLIC1, GPANK1, PRB3
